Gene lists read by software from the paper's tables and supplementary files (Rummagene). Names were converted to human gene symbols, whatever the organism studied; row order is not kept.

Genes (429): ABCA1, ABCB1, ABCB4, ABT1, ADA2, ADAM8, ADAMTS12, ADAP2, ADARB1, AHCYL2, AIF1, ALCAM, ALDH1B1, ALPL, ANK1, ANKRD22, APBA2, APBB2, ARHGAP8, ASB2, ATL2, B3GALNT1, B3GALT2, B3GAT1, BACH2, BANK1, BASP1, BATF, BATF2, BATF3, BBS12, BCL11A, BCL11B, BCL2, BCL6, BIRC5, BLK, BLNK, BST1, C2CD4A, C2CD4B, C5AR2, CA2, CA4, CALD1, CAMLG, CAMTA1, CCL1, CCL14, CCL23, CCL26, CCR2, CCR4, CCR8, CCR9, CD14, CD151, CD19, CD1A, CD1B, CD1E, CD2, CD200, CD22, CD28, CD300LB, CD3D, CD3E, CD3G, CD4, CD40, CD47, CD48, CD52, CD53, CD59, CD6, CD68, CD7, CD70, CD72, CD79A, CD83, CD84, CD86, CD8A, CD8B, CD93, CD96, CDC25C, CDC5L, CDC7, CDK5R1, CDKN2AIP, CEACAM3, CEBPA, CENPF, CFHR3, CHGB, CHI3L2, CHRM3, CHST12, CLEC10A, CLEC4A, CLEC7A, CLIC2, CLIC3, CNR1, CNR2, COCH, COL1A1, COL23A1, COL3A1, COL4A4, COL5A3, COL6A1, COL6A2, CR2, CREB5, CRISPLD2, CRTAM, CRYBB1, CSF1R, CSF3R, CSRP2, CTLA4, CTSS, CXCL13, CXCR1, CXCR2, CXCR4, CXCR5, CXCR6, CYP4F3, DAB1, DAPK1, DCN, DHFR, DLC1, DLEU7, DNAJB1, DNAJC12, DOC2B, DPP4, DRC2, DTNB, DUSP14, DUSP6, DYSF, EIF1, EIF4A1, ELAPOR1, EMP1, ENC1, EVI5, F12, FBXO30, FCAR, FCGR2A, FCGR2B, FCGR2C, FCGR3A, FCGR3B, FCRL2, FERMT3, FES, FGF18, FGF2, FLT3LG, FOXP3, FPR1, FPR2, FPR3, FRAT2, FRMD4A, FURIN, FUT5, FZD2, FZD3, FZR1, G0S2, GAB3, GADD45A, GAGE2A, GASK1B, GATA3, GATM, GFPT2, GIMAP5, GLDC, GNAI1, GNG7, GPR18, GPR25, GPR27, GPSM3, GREM1, GREM2, GSTA4, GZMM, H4C12, HAL, HAUS3, HAVCR1, HELLS, HEY1, HK3, HLA-DOB, HLA-DQA1, HNMT, HPSE, HRH1, HSD11B1, HTR2B, HUNK, ICA1, ICAM3, ICOS, IFT80, IGF2, IGFBP5, IGL, IGSF6, IL12A, IL17A, IL17C, IL17F, IL17RA, IL17RC, IL17RE, IL18BP, IL21, IL23A, IL26, IL2RA, IL4R, ILDR1, IRF1, ITGAL, ITGAM, ITGB4, ITM2A, IVNS1ABP, KANK2, KAT6A, KCNJ15, KCNK5, KIR2DL2, KLF9, KYNU, LAG3, LAIR2, LAMP3, LCK, LDB3, LDLRAD4, LEPROTL1, LGMN, LILRB2, LIME1, LONRF3, LRRC32, LTC4S, MAF, MAGEH1, MAN1B1, MAP4K1, MAPRE3, MC5R, MCM3AP, MDH1, MEF2C, MEGF9, METRNL, MGAM, MICA, MICAL3, MKI67, MMD, MME, MOCOS, MRC2, MRTFB, MS4A1, MS4A2, MYO6, MYO7A, NCALD, NCAM1, NCOR2, NCR1, NCR2, NME8, NPL, NRP1, NRP2, OSBPL10, OSBPL1A, P2RX5, PAMR1, PARVG, PASK, PAX5, PDCD1, PDCD1LG2, PDCD6, PDE4B, PDLIM4, PECAM1, PF4, PHLDA1, PLA2G4A, PNOC, POMT1, PPP1R2, PPP4R3A, PRDX1, PRF1, PRKCQ, PRR5, PRX, PSAP, PSMD4, PTGDR2, PTGER2, PTGES2, PTPN13, PTPRC, PVALB, QRSL1, RAB27B, RAE1, RAET1E, RASSF4, RBM3, RBMS3, RCSD1, RETREG1, RGS16, RNASE2, RNF125, RYR1, S100A12, S100A8, S100A9, SAV1, SCN3A, SELE, SELP, SF1, SGMS1, SH2D1A, SH2D6, SH3KBP1, SH3TC1, SIGLEC10, SIGLEC5, SIGLEC7, SIGLEC9, SIRPG, SIT1, SKAP1, SLC15A2, SLC15A3, SLC16A7, SLC22A4, SLC25A37, SLC30A5, SLC35B3, SLC7A10, SMAD1, SPIB, SPN, SRSF7, ST8SIA1, STAC, STEAP4, STK39, SYNM, TAGLN, TBCC, TBX21, TBXA2R, TCL1A, TCTN2, TECPR2, TFEC, THADA, THUMPD1, THUMPD2, TIGIT, TINAGL1, TLE3, TLE5, TLR8, TMC6, TMEM259, TMPRSS3, TNFRSF10C, TNFRSF17, TNFRSF18, TNFRSF1A, TNIP2, TOX, TRA, TRAF1, TRAF3IP2, TRAT1, TRIB2, TRPV6, TSC22D3, TSHR, TYRO3, VAMP2, VNN1, WNT5B, XCL1, XCL2, ZAP70, ZBTB10, ZEB1, ZEB2, ZFP36L2, ZNF205, ZNF22, ZNF528, ZNF609, ZNF747, ZNF91
Column: Table_1.xlsx-Table_S3-Supplementary_Table_3_The_compendium_of_microenvironment_cell_subtypes_in_Papillary_Thyroid_Cancer
Caption: previous studies (25–30). The 470 genes representing 18 microenvironment cell types are listed in **Supplementary Table 3**  Click here for additional data file

Paper: PMC9676940
